Paper: PMC6046400 (part 2 of 2)
Gene lists read by software from the paper's tables and supplementary files (Rummagene). Names were converted to human gene symbols, whatever the organism studied; row order is not kept.

Column: Table_1.XLS-7d-Symbol
Caption: PCA was applied to map various samples in a 3D space (Figure **1**)  Click here for additional data file
Genes (1254): AACS, AARD, ABAT, ABCA1, ABCB4, ABCC2, ABHD1, ABI3, ACACA, ACAT2, ACBD5, ACER1, ACP3, ACSL1, ACSS2, ADAM17, ADAM8, ADAMTS7, ADAMTS8, ADAMTSL1, ADAMTSL2, ADAP2, ADCY8, ADGRE1, ADGRL1, ADGRL3, ADH7, AGPS, AGRN, AHNAK2, AIF1, AIF1L, AKAP6, AKR1B1, ALCAM, ALDH1A3, ALDH1L1, ALDH6A1, AMDHD2, AMIGO1, ANKLE1, ANKRD13A, AOX1, AP1S1, APLNR, APOBEC1, APOC4, APPBP2, AQP11, AQP2, ARAF, ARC, AREG, ARG2, ARHGAP11A, ARHGAP12, ARHGAP22, ARHGAP25, ARHGAP31, ARHGAP45, ARHGAP9, ARHGEF37, ARHGEF39, ARHGEF9, ARID5B, ARL11, ARL8B, ARMH4, ARPC1B, ARSK, ARVCF, ASCL3, ASPM, ASRGL1, ATF5, ATP1A2, ATP8A1, ATP8A2, ATP8B4, AURKA, AURKB, B3GALT2, B4GALNT4, BAALC, BBOF1, BCAR3, BCL11B, BCL2L14, BEAN1, BEND6, BEX1, BICDL2, BID, BIN2, BIRC5, BLNK, BMAL2, BNIP3, BRCA1, BRCA2, BRDT, BRIP1, BRWD1, BTBD16, BUB1, BUB1B, BZW2, C16orf96, C1QA, C1QB, C1QC, C1QTNF12, C1QTNF3, C1QTNF4, C1QTNF5, C1S, C1orf162, C3, C3orf80, C5AR1, C6orf141, C6orf52, C9orf50, CABP2, CACNA1A, CACNA1B, CACNA1C, CACNB2, CACNB3, CALB1, CALHM6, CAMK2B, CAPN6, CAPN8, CARD11, CARD9, CARMIL1, CASP3, CAV1, CAV2, CAVIN2, CCDC15, CCDC47, CCDC6, CCDC82, CCDC92, CCER1, CCHCR1, CCL17, CCL22, CCL5, CCM2L, CCN4, CCNA2, CCNB1, CCNB2, CCND3, CCNE1, CCNF, CCSER2, CD14, CD180, CD2, CD247, CD276, CD300A, CD300C, CD300LD, CD3D, CD3E, CD44, CD5, CD6, CD68, CD7, CD74, CD82, CD83, CD86, CD8A, CD8B, CD9, CDC20, CDC25C, CDC42EP3, CDC45, CDC6, CDCA2, CDCA3, CDCA4, CDCA8, CDH17, CDH2, CDHR5, CDK1, CDK4, CDK5RAP2, CDKL2, CDKL5, CDT1, CELA1, CELSR1, CENPA, CENPE, CENPF, CENPH, CENPI, CENPM, CENPN, CENPT, CENPU, CENPW, CEP295, CEP55, CEP72, CERS2, CERT1, CFAP410, CFH, CFI, CFL2, CGREF1, CHAF1A, CHAF1B, CHD4, CHD7, CHI3L1, CHODL, CHRDL1, CHST11, CHST2, CHSY1, CHTF18, CIITA, CILP, CITED1, CLCF1, CLCN3, CLCN4, CLCNKB, CLEC4D, CLIC1, CLSPN, CLSTN2, CLVS1, CMTM6, CMTM7, CNFN, CNMD, CNN2, CNR2, COBLL1, COL11A2, COL16A1, COL18A1, COL27A1, COL2A1, COL6A5, COL7A1, CORO1A, CORO2B, COX11, CP, CPEB3, CPZ, CRABP1, CRBN, CRISPLD2, CRLF1, CRYAB, CRYBA4, CRYM, CSF1R, CSF3R, CSGALNACT2, CSMD1, CSRNP3, CTHRC1, CTRC, CTSE, CTSS, CTSW, CTSZ, CX3CR1, CXADR, CXCL14, CXCR3, CXCR6, CYB561, CYB5A, CYBA, CYBB, CYP1A1, CYP26A1, CYP27B1, CYP51A1, DBF4, DBNDD2, DCDC2, DCLK3, DCUN1D3, DDAH1, DDC, DDHD1, DDIAS, DDR2, DEPDC1B, DGAT2, DHCR24, DIAPH3, DIO2, DIO3, DKK3, DLGAP5, DNAAF9, DNAJA4, DNAJC27, DNAJC9, DOCK8, DOK3, DONSON, DPYSL3, DQX1, DRC3, DRC9, DSCC1, DSG2, DSN1, DSP, DTL, DUSP15, DUSP5, DUSP6, DYNLT5, E2F1, E2F8, EBP, ECT2, EDNRB, EEF2K, EFHC1, EGFL6, EGFLAM, EIF4A1, ELK3, ELMO1, ELOVL6, ELOVL7, EMB, EME1, EMILIN1, EML5, ENPEP, ENTPD5, EPCAM, EPDR1, EPHA3, EPHB2, EPHB3, EPHX4, ERBB4, ERCC8, ERMN, ESM1, ESPL1, ESYT3, EVPL, EXOC6, EZH2, FA2H, FABP7, FADD, FAM107A, FAM110A, FAM111A, FAM117B, FAM124A, FAM167A, FAM178B, FAM180A, FAM185A, FAM194C, FAM20C, FAM81A, FANCA, FAP, FAR1, FASLG, FASN, FBLIM1, FBLN1, FBXO5, FCGR1A, FCGR2A, FCGR2B, FCMR, FCN1, FDFT1, FDPS, FERMT3, FES, FGD2, FGF1, FGF4, FGF7, FGL2, FGR, FHIT, FHL3, FIBIN, FIG4, FIGNL1, FILIP1, FLRT3, FMNL3, FMO2, FMO3, FOLR2, FOSL1, FOXM1, FRMD8, FRRS1L, FRY, FURIN, FUT4, FUT7, FUT8, FXYD3, FXYD5, FZD2, GABRB2, GADL1, GAL, GALK1, GALNT13, GALNT6, GALNTL6, GARNL3, GAS2, GASK1B, GATA6, GCA, GDF15, GDNF, GET1, GFAP, GFRA3, GHR, GID4, GJB1, GJB3, GLCCI1, GLDC, GLIS3, GLOD4, GLOD5, GLRB, GLYCTK, GMNN, GNA15, GNAT2, GNAZ, GNB2, GNB4, GNRH1, GOLM1, GPAT3, GPC1, GPLD1, GPM6A, GPNMB, GPR155, GPR160, GPR171, GPR18, GPR31, GPR68, GPR83, GPR84, GPX1, GRAMD2A, GREB1L, GRIA2, GRIN2B, GRN, GRXCR1, GSTA1, GSTO2, GTSE1, GUSB, GZMA, GZMK, GZMM, H2AX, HAAO, HACD4, HAPLN2, HAUS4, HCK, HCLS1, HDAC11, HECW2, HEPACAM, HEYL, HHIPL1, HIGD1A, HIP1, HK3, HLA-DOA, HLA-DQB1, HLA-DRA, HLA-DRB5, HMGA1, HMGCR, HMGCS1, HMOX1, HNRNPD, HOMER3, HOXC5, HROB, HS6ST1, HSD17B12, HSD17B7, HSPA12A, HSPA4L, HSPB2, HTATIP2, HTR2B, HYCC2, IBSP, IDI1, IER5L, IFI30, IFNE, IGFBP3, IGFBP4, IGFBP6, IGIP, IL10RA, IL12RB1, IL18, IL1RN, IL21R, IL22RA2, IL2RB, IL33R, IL4I1, IL4R, IL6, IL7R, ILDR1, INCENP, INHBA, INPP5D, INSIG1, IQCJ-SCHIP1, IQSEC1, IRF8, ITGA6, ITGA9, ITGAL, ITGB2, ITIH3, ITK, IVNS1ABP, JUN, JUNB, KCNAB1, KCNAB3, KCNC3, KCNG2, KCNJ13, KCNK12, KCNK13, KCNK4, KCNN4, KDELR3, KDSR, KHDRBS1, KIAA1549L, KIF11, KIF14, KIF15, KIF18A, KIF20A, KIF20B, KIF22, KIF23, KIF26B, KIF2C, KIF4A, KIFC1, KISS1R, KLHDC8A, KLHL6, KLK5, KLRB1, KLRD1, KNSTRN, KNTC1, KPNA2, KRT18, LAG3, LAT, LBH, LBP, LCA5L, LCK, LCP1, LCP2, LDB1, LDLRAD4, LEPR, LGALS2, LGI3, LGMN, LGR6, LHFPL2, LIFR, LIG1, LILRB4, LIMCH1, LIMD2, LIN7A, LIN7B, LIX1L, LMNB1, LMNB2, LMO4, LOC728392, LPAR4, LPL, LRCH4, LRIT3, LRP11, LRP2, LRR1, LRRC17, LRRC24, LRRK1, LRRN1, LRRTM2, LSAMP, LSMEM2, LTBP2, LYPD6B, LYRM1, LYVE1, LYZ, LZTS1, MAB21L3, MACROH2A1, MAD2L1, MADD, MAMDC2, MAOA, MAOB, MAP3K13, MAP4K1, MAPK1, MAPK11, MAPK8IP3, MAPT, MASTL, MBOAT1, MCAM, MCEMP1, MCM10, MCM2, MCM3, MCM5, MCM6, MCM7, MCPH1, MDFIC, MDK, ME1, ME3, MEGF10, MELK, MERTK, MEX3A, MFN2, MFSD2A, MGAT4A, MGST3, MIA, MICALL2, MID1, MIS18A, MIS18BP1, MKI67, MLLT11, MMD, MMP11, MMP12, MMP13, MMP24, MMP27, MMP7, MMP9, MMS22L, MOXD1, MPEG1, MPV17L, MPZL2, MRAP, MRAP2, MRAS, MRGPRX3, MRM3, MRPS7, MS4A2, MS4A3, MSH2, MSLN, MSMO1, MSR1, MTM1, MTURN, MVD, MVK, MVP, MXD3, MYBL2, MYCN, MYH10, MYL11, MYO1F, MYOF, NACC2, NAP1L3, NAT8, NAV2, NCAPD2, NCAPG, NCAPG2, NCF1, NCKAP1L, NCOA2, NCOR1, NDC80, NDFIP2, NDRG2, NECTIN1, NEIL3, NELL1, NETO2, NEURL3, NFAM1, NFKBIE, NGEF, NGFR, NGLY1, NHERF4, NIF3L1, NINJ1, NIPA1, NIPSNAP3A, NKAIN1, NKG7, NKIRAS1, NLRC4, NLRP10, NLRP3, NME4, NPAS2, NPW, NQO1, NR3C2, NRG1, NRN1, NRP1, NRSN1, NRTN, NRXN1, NRXN2, NSD2, NSDHL, NT5C, NTF3, NTRK2, NUDT11, NUF2, NUSAP1, OCIAD2, ODAD2, OGFRL1, OLFM1, OLFML1, OLFML2A, OLR1, OPLAH, OR10X1, OR2D2, OR4C45, OR4X1, OR51I1, OR5AP2, OR6K6, OR8H2, OR9I1, ORC1, OSBPL5, OTUD6B, OXCT1, P2RX4, P2RX6, P2RY12, P2RY6, P4HA1, P4HTM, PACSIN3, PADI3, PAK1, PAMR1, PANK1, PAPLN, PAPPA, PAQR3, PAQR5, PAQR6, PARD6B, PARVG, PASK, PATJ, PBK, PBX2, PCDH11X, PCDH17, PCDHAC2, PCLAF, PCLO, PCNA, PCSK5, PCSK6, PCTP, PDE10A, PDGFD, PDILT, PDPN, PEA15, PEMT, PENK, PEX19, PFKFB4, PGAP6, PGR, PHLDA1, PIK3CD, PILRA, PILRB, PIMREG, PIP4K2A, PIR, PKIA, PKIB, PLA2G10, PLA2G4A, PLA2G5, PLA2G7, PLAC1, PLAUR, PLCB1, PLCD1, PLCXD3, PLD1, PLEKHA5, PLEKHO1, PLIN2, PLK1, PLK4, PLOD2, PLSCR1, PLTP, PLXNB2, PLXNC1, PMEPA1, PMP2, PMP22, PMVK, PNLIP, PNOC, PNPLA3, POC1A, POLE, POLE2, POMC, POU2F2, POU3F1, PPARA, PPCDC, PPM1L, PPP1R16B, PPP1R18, PPP2R2B, PRAG1, PRAM1, PRC1, PRF1, PRIM2, PRKCA, PRKCB, PRKD1, PRMT2IP, PRMT8, PROM1, PRRG3, PRSS22, PRSS35, PRTFDC1, PRXL2A, PSAT1, PTAFR, PTER, PTGER2, PTPDC1, PTPN2, PTPN22, PTPRJ, PTPRN, PTPRZ1, PTTG1, PWWP3B, PXMP2, QPRT, RAB11A, RAB11FIP4, RAB13, RAB2A, RAB30, RAB32, RAB38, RAB40B, RAB6A, RAB6B, RAC2, RACGAP1, RAD51, RAD54L2, RAMP3, RANGAP1, RAP1GDS1, RAPGEF3, RAPSN, RARRES1, RBM3, RBM44, RCAN2, RCC2, RDH10, RDH11, RDH12, RELL1, REN, RET, RFC3, RFC4, RGR, RGS1, RGS10, RGS13, RHBDF2, RHOBTB3, RHOT1, RIPK3, RLBP1, RMDN2, RNASET2, RNF181, ROBO3, RPL10L, RPS15, RPS6KA1, RRM1, RRM2, RTKN2, RUMY1, RUNX1, RUNX2, RUNX3, S100A3, SACK1D, SARAF, SASH3, SATB1, SBK1, SBNO2, SBSPON, SC5D, SCD, SCUBE3, SDAD1, SDC1, SECISBP2L, SELENOI, SELP, SEMA3E, SEMA4A, SEMA4G, SEMA5A, SENP2, SEPTIN1, SERF2, SERPINB10, SERPINB9, SFMBT1, SFRP1, SFRP5, SFTPA1, SGCB, SGCD, SGO1, SGPP2, SH2D1A, SH2D2A, SH2D5, SH3PXD2A, SHCBP1, SIDT1, SINHCAF, SIPA1, SKA1, SKA3, SKAP2, SKIL, SLA, SLAMF7, SLC12A2, SLC13A3, SLC15A3, SLC16A1, SLC18A2, SLC18A3, SLC1A1, SLC25A23, SLC25A27, SLC25A29, SLC25A33, SLC26A1, SLC27A4, SLC2A1, SLC35D3, SLC38A1, SLC39A8, SLC43A2, SLC45A4, SLC4A4, SLC4A7, SLC5A3, SLC6A20, SLC71A1, SLC7A5, SLC7A7, SLC8A1, SLC9A6, SLCO3A1, SMARCA4, SMC4, SMPD3, SNN, SNRPA, SNRPN, SNX13, SNX20, SOCS3, SORCS2, SOX2, SOX4, SPAG5, SPATA33, SPATS2, SPC24, SPC25, SPDL1, SPDYA, SPECC1, SPHK1, SPINT1, SPIRE2, SPN, SPON1, SPP1, SPRED1, SPRED3, SPTLC2, SQLE, SQOR, SRD5A1, SRPX2, SRXN1, SSBP4, ST14, ST3GAL3, ST8SIA1, ST8SIA2, STAP1, STARD10, STAT3, STAT4, STEAP1, STEAP2, STIL, STMN3, STXBP2, SUSD3, SV2A, SV2B, SVIP, SVOP, SYCE3, SYDE2, SYK, SYN2, SYNE1, SYNPO, TACC3, TAGLN2, TBATA, TBXAS1, TC2N, TCTA, TEAD2, TEDC2, TENM3, TENM4, TESC, TESK2, TET1, TFAP2C, TFB1M, TFCP2L1, TFF3, TGFA, TGFB1, TGIF1, THBS2, THEM4, THRB, THY1, TIMELESS, TIMP1, TIPE2, TK1, TLCD1, TLCD3A, TLE1, TLR2, TLR3, TLX2, TM7SF2, TMCC3, TMEM108, TMEM117, TMEM119, TMEM144, TMEM176A, TMEM176B, TMEM178B, TMEM196, TMEM200A, TMEM255A, TMEM26, TMEM273, TMEM37, TMEM45B, TMEM47, TMEM50B, TMEM59L, TMEM62, TMEM63C, TMEM88, TMTC4, TNC, TNFRSF12A, TNFSF11, TNFSF15, TNFSF4, TNIP2, TONSL, TOP2A, TPD52, TPX2, TRA2B, TRABD2B, TRAF4, TRAIP, TRB, TRH, TRHR, TRIP13, TROAP, TRPM2, TRPS1, TSPAN1, TSPAN13, TSPAN17, TSSK2, TST, TTC22, TTC9B, TTK, TTYH2, TUBB4A, TUBB6, TUBE1, TXK, TYROBP, TYRP1, UBE2C, UBE2Q2, UBE2T, UBTD1, UCK2, UCN2, UCP2, UGGT1, UGT1A3, UGT8, UHRF1, UMOD, UNC13C, UNG, UPK1B, VAV1, VAX1, VEPH1, VGF, VMP1, VRK1, VSIG4, VSNL1, WDFY4, WDHD1, WDR17, WDR54, WIF1, XCL1, YIPF6, YPEL5, ZAP70, ZBTB20, ZC2HC1B, ZDHHC2, ZEB1, ZFAT, ZFHX2, ZHX1, ZNF106, ZNF275, ZNF341, ZNF827, ZNF831, ZPLD1

Column: Table_1.XLS-14d-Symbol
Caption: PCA was applied to map various samples in a 3D space (Figure **1**)  Click here for additional data file
Genes (1027): AACS, AARD, ABAT, ABCA1, ABCB4, ABHD1, ABI3, ACACA, ACAT2, ACBD5, ACER1, ACP3, ACSL1, ACSS2, ADAM17, ADAM23, ADAM8, ADAMTS7, ADAMTSL1, ADAMTSL2, ADAMTSL5, ADCY8, ADCYAP1R1, ADGRE1, ADGRL3, ADH7, AGPAT1, AGPS, AHNAK2, AIF1, AIF1L, AKAP6, AKR1B1, ALCAM, ALDH1A3, ALDH1L1, ALDH6A1, ANKLE1, ANKRD13A, AOX1, APLNR, APOBEC1, APOC4, AQP11, ARAF, ARC, AREG, ARG2, ARHGAP25, ARHGAP31, ARHGAP45, ARHGAP9, ARHGEF37, ARHGEF39, ARHGEF9, ARID5B, ARL11, ARL8B, ARMH4, ARSK, ARVCF, ASB9, ASCL3, ASGR1, ASPM, ASRGL1, ATF5, ATP8A1, ATP8A2, B3GALT2, BAALC, BBOF1, BCAR3, BCL11B, BCL2L14, BEAN1, BEX1, BICDL2, BIN2, BIRC5, BLNK, BMAL2, BMP1, BMP3, BNC2, BNIP3, BRDT, BRIP1, BTBD16, BUB1, BUB1B, BZW2, C16orf96, C1QA, C1QB, C1QC, C1QTNF12, C1QTNF3, C1QTNF4, C1QTNF5, C1S, C1orf162, C3, C3orf80, C6orf52, C9orf50, CABP2, CACNA1A, CACNA1B, CACNA1C, CACNB2, CACNB3, CALB1, CALHM6, CAMK2B, CAPN6, CARD11, CARD9, CARMIL1, CAV1, CAV2, CCDC15, CCDC6, CCDC92, CCER1, CCHCR1, CCL17, CCL22, CCL5, CCM2L, CCN4, CCNA2, CCNB1, CCNB2, CCND3, CCNE1, CCNF, CD180, CD2, CD247, CD300C, CD300LD, CD3D, CD3E, CD44, CD5, CD6, CD68, CD7, CD74, CD83, CD86, CD8A, CD8B, CD9, CDC20, CDC45, CDC6, CDCA2, CDCA3, CDCA8, CDH17, CDK1, CDK2, CDKL5, CDT1, CELA1, CENPA, CENPE, CENPF, CENPH, CENPI, CENPT, CENPU, CENPW, CEP72, CERS2, CERT1, CFAP410, CFH, CFI, CFL2, CGREF1, CHAF1B, CHD7, CHI3L1, CHODL, CHST11, CHST2, CHSY1, CIITA, CILP, CITED1, CLCF1, CLCN3, CLCN4, CLCNKB, CLEC4D, CLSPN, CLSTN2, CLVS1, CMTM6, CNFN, CNMD, CNN2, CNR2, CNTN2, COBLL1, COL11A1, COL11A2, COL16A1, COL18A1, COL1A1, COL27A1, COL2A1, COL6A5, COL7A1, CORO1A, COX11, CP, CPZ, CRABP1, CRBN, CRISPLD1, CRISPLD2, CRLF1, CRYAB, CSF1R, CSF3R, CSMD1, CSRNP3, CSRP2, CTHRC1, CTSE, CTSS, CTSW, CTSZ, CUEDC2, CX3CR1, CXCL14, CXCR3, CXCR6, CYB561, CYB5A, CYBA, CYBB, CYP1A1, CYP51A1, DBNDD2, DBNL, DCDC2, DCLK3, DCUN1D3, DDAH1, DDC, DDHD1, DDIAS, DGAT2, DHCR24, DIAPH3, DIO2, DIO3, DLGAP5, DNAAF9, DNAJA4, DNAJC9, DOK3, DONSON, DRC3, DRC9, DSCC1, DSG2, DSN1, DSP, DTL, DUSP15, DUSP16, DUSP6, DYNLT5, E2F8, EBP, ECT2, EDNRA, EDNRB, EGFLAM, ELMO1, ELOVL6, ELOVL7, EME1, EMILIN1, EML5, ENPEP, ENTPD5, EPCAM, EPDR1, EPHA3, EPHB2, EPHB3, EPHX4, ERBB4, ERMN, ESM1, ESYT3, ETV4, EVPL, EZH2, FA2H, FAM107A, FAM110A, FAM124A, FAM167A, FAM178B, FAM81A, FASLG, FASN, FBLIM1, FBLN1, FCGR1A, FCGR2A, FCGR2B, FCMR, FCN1, FDFT1, FDPS, FERMT3, FES, FGD2, FGF1, FGF4, FGF7, FGL2, FGR, FHIT, FIBIN, FIG4, FIGNL1, FILIP1, FIS1, FLRT3, FMNL3, FMO2, FMO3, FOSL1, FOXM1, FREM1, FRMD8, FRRS1L, FRY, FUT4, FUT7, FUT8, FXYD3, FZD2, GABRB2, GADL1, GAL, GALNT13, GALNT6, GALNTL6, GAS2, GASK1B, GATA6, GCA, GDNF, GFRA2, GFRA3, GIPC2, GJB1, GLCCI1, GLDC, GLI2, GLIS3, GLRB, GLYCTK, GNA15, GNAO1, GNAT2, GNAZ, GOLM1, GPAT3, GPLD1, GPM6A, GPNMB, GPR155, GPR160, GPR171, GPR18, GPR31, GPR68, GPR83, GPR84, GRAMD2A, GREB1L, GRIA2, GRIN2B, GSTA1, GSTO2, GTSE1, GUSB, GZMA, GZMK, GZMM, H2AX, HAAO, HACD3, HACD4, HAPLN2, HCK, HCLS1, HDAC11, HECW2, HEPACAM, HHIPL1, HK3, HLA-DOA, HLA-DQB1, HLA-DRA, HLA-DRB5, HMG20A, HMGCR, HMGCS1, HOXA2, HOXC11, HOXC5, HPDL, HROB, HS6ST1, HSD17B12, HSD17B7, HSPA12A, HSPB2, HTATIP2, HYCC2, IBSP, IDI1, IER5L, IFNE, IGFBP3, IGFBP4, IGIP, IL10RA, IL12RB1, IL18, IL1RN, IL21R, IL22RA2, IL2RB, IL33R, IL4I1, IL4R, IL6, IL7R, ILDR1, INCENP, INHBA, INPP5D, INSIG1, INSL3, IQCJ-SCHIP1, IQSEC1, IRF8, ITGA10, ITGA6, ITGA9, ITGAL, ITGB2, ITIH3, ITK, IVNS1ABP, JUN, JUNB, KCNAB1, KCNAB3, KCNC3, KCNG2, KCNK12, KCNK13, KCNK4, KCNN4, KDELR3, KIAA1217, KIAA1549L, KIF11, KIF14, KIF15, KIF18A, KIF20A, KIF20B, KIF22, KIF23, KIF26B, KIF4A, KIFC1, KISS1R, KLF5, KLHDC8A, KLHL6, KLK5, KLRB1, KLRD1, KNSTRN, KNTC1, LAG3, LAT, LBH, LBP, LCA5L, LCK, LCP1, LCP2, LGALS2, LGI3, LGR6, LHFPL2, LILRB4, LIMCH1, LIMD2, LIN7A, LIN7B, LIX1L, LMNB1, LMNB2, LMO4, LOC728392, LPAR4, LPL, LRIT3, LRP11, LRP2, LRR1, LRRC24, LRRK1, LRRN1, LRRTM2, LSAMP, LSMEM2, LTBP2, LYPD6B, LYRM1, LYVE1, LYZ, MAB21L3, MADD, MAGT1, MAOA, MAOB, MAP4K1, MAPK1, MAPK11, MAPK8IP3, MAPT, MASTL, MBOAT1, MCAM, MCM10, MCM2, MCM3, MCM5, MCM6, MCM7, MDFIC, ME1, ME3, MELK, MELTF, MEOX2, MERTK, MEX3A, MFSD2A, MGP, MGST3, MIA, MICALL2, MID1, MIS18A, MKI67, MLLT11, MMD, MMP11, MMP12, MMP13, MMP16, MMP24, MMP27, MMP7, MMP9, MMS22L, MOXD1, MPEG1, MPV17L, MPZL2, MRAP, MRAP2, MRAS, MRGPRX3, MRM3, MRPS7, MS4A2, MS4A3, MSLN, MSMO1, MSR1, MVD, MVK, MYBL2, MYCN, MYH10, MYL11, MYO1F, MYOF, NACC2, NAP1L3, NAT8, NCF1, NCKAP1L, NCOA2, NCOR1, NDC80, NDNF, NEIL3, NELL1, NETO2, NEURL3, NFAM1, NFKBIE, NGEF, NGFR, NIF3L1, NINJ1, NIPA1, NIPSNAP3A, NKAIN1, NKG7, NKIRAS1, NLRC4, NLRP10, NOL3, NPW, NQO1, NRCAM, NRG1, NRN1, NRP1, NRSN1, NRTN, NRXN1, NRXN2, NSD2, NSDHL, NT5C, NTF3, NTRK2, NUDT11, NUF2, NUSAP1, NXNL2, OCIAD2, OCLN, ODAD2, ODC1, OGFRL1, OLFM1, OLFML1, OLFML2A, OLR1, OPLAH, OR10X1, OR2D2, OR4C45, OR4X1, OR51I1, OR5AP2, OR6K6, OR8H2, OSBPL5, OTUD6B, OXCT1, P2RX6, P2RY6, P4HA1, P4HTM, PADI3, PAK1, PANK1, PAPPA, PAQR3, PAQR6, PARD6B, PARVG, PASK, PATJ, PBK, PBX2, PCDH11X, PCDH17, PCLAF, PCLO, PCSK5, PCSK6, PCTP, PDE10A, PDGFD, PEA15, PEMT, PENK, PEX19, PFKFB4, PGR, PHLDA1, PHLDB3, PIK3CD, PILRA, PILRB, PIMREG, PIP4K2A, PIR, PKIA, PKIB, PLA2G10, PLA2G4A, PLA2G5, PLA2G7, PLAAT3, PLAC1, PLCB1, PLCD1, PLCXD3, PLEKHO1, PLK1, PLK4, PLOD2, PLSCR1, PLTP, PLXDC1, PLXNB2, PLXNC1, PMEPA1, PMP2, PMP22, PMVK, PNLIP, PNOC, PNPLA3, POLE, POLE2, POMC, POU2F2, POU3F1, PPARA, PPCDC, PPM1L, PPP1R16B, PPP1R1C, PPP2R2B, PRAG1, PRAM1, PRF1, PRKCA, PRKD1, PRMT2IP, PRMT8, PROM1, PRRG3, PRSS35, PRXL2A, PSAT1, PTAFR, PTGER2, PTGIS, PTPDC1, PTPN22, PTPRJ, PTPRN, PTPRZ1, PTTG1, PWWP3B, PXMP2, QPRT, RAB13, RAB32, RAB38, RAB40B, RAB6A, RAB6B, RAC2, RACGAP1, RAD51, RAMP3, RAP1GDS1, RAPSN, RCAN2, RCC2, RDH10, RDH12, RERG, RET, RFC3, RGR, RGS1, RGS12, RGS13, RGS22, RHBDF2, RHOBTB3, RIPK3, RLBP1, RMDN2, RNF181, ROBO3, RPL10L, RPS6KA1, RRM2, RUMY1, RUNX1, RUNX2, RUNX3, S100A3, S100A8, SAMD14, SARAF, SASH3, SATB1, SBK1, SBNO2, SBSPON, SC5D, SCD, SCUBE3, SDC1, SECISBP2L, SELENOI, SEMA3E, SEMA4A, SEMA4G, SEMA5A, SEPTIN1, SERF2, SFMBT1, SFRP1, SFTPA1, SGCB, SGCD, SGPP2, SH2D1A, SH2D2A, SH3GL3, SIDT1, SIPA1, SKA1, SKIL, SLA, SLC13A3, SLC15A3, SLC18A2, SLC18A3, SLC25A27, SLC25A29, SLC25A33, SLC26A1, SLC27A4, SLC30A10, SLC35D3, SLC38A1, SLC38A2, SLC39A8, SLC4A4, SLC4A7, SLC5A3, SLC71A1, SLC7A5, SLC8A1, SLC9A6, SLCO3A1, SLITRK2, SMC4, SMPD3, SNN, SNRPN, SNX13, SNX20, SOCS3, SORCS2, SOX2, SOX4, SPAG5, SPATA46, SPC24, SPC25, SPDYA, SPIRE2, SPN, SPON1, SPP1, SPRED3, SPTLC2, SQLE, SQOR, SRD5A1, SRPX2, SRXN1, SSBP4, ST14, ST8SIA1, ST8SIA2, STAP1, STARD10, STARD13, STAT3, STAT4, STEAP1, STIL, STMN3, SUSD3, SVIP, SVOP, SYCE3, SYDE2, SYK, SYNE1, SYNPO, TACC3, TAGLN2, TBXAS1, TC2N, TCTA, TEAD2, TENM3, TENM4, TESC, TESK2, TFAP2C, TFB1M, TFRC, TGFA, TGFB1, THBS2, THEM4, THRB, THY1, TIMELESS, TIPE2, TK1, TLCD1, TLCD3A, TLCD4, TLE1, TLR2, TLX2, TM7SF2, TMCC3, TMEM108, TMEM117, TMEM119, TMEM178B, TMEM196, TMEM200A, TMEM202, TMEM273, TMEM45B, TMEM47, TMEM50B, TMEM62, TMEM63C, TNC, TNFRSF12A, TNFSF11, TNFSF15, TOP2A, TPD52, TPX2, TRA2B, TRABD2B, TRAF4, TRB, TRH, TRHR, TRIP13, TROAP, TRPM2, TRPS1, TSPAN1, TSPAN13, TSPAN17, TSSK2, TST, TTC9B, TTK, TTYH2, TUBB4A, TWIST2, TXK, TYROBP, UBE2C, UBE2Q2, UBE2T, UCN2, UGT8, UHRF1, UMOD, UNC13C, UNG, UPK1B, VAV1, VAX1, VEPH1, VMP1, VSIG4, VSNL1, WDFY4, WDHD1, WDR17, WDR54, WNT11, XCL1, YIPF6, ZAP70, ZC2HC1B, ZDHHC2, ZEB1, ZFHX2, ZHX1, ZNF106, ZNF219, ZNF275, ZNF341, ZNF831, ZPLD1
